Paper: PMC12147643
Gene lists read by software from the paper's tables and supplementary files (Rummagene). Names were converted to human gene symbols, whatever the organism studied; row order is not kept.

Column: main.nxml-Table_1-Target_genes
Genes (11): CD74 CXCR4 FCGR3B GAPDH MIF MME MNDA PTGS2 S100P SLC2A3 SMCHD1
